Paper: PMC11113267
Gene lists read by software from the paper's tables and supplementary files (Rummagene). Names were converted to human gene symbols, whatever the organism studied; row order is not kept.

Column: ACEL-23-e14127.nxml-TABLE_2-Symbol; ACEL-23-e14127-s001.xlsx-61_genes_overlap_treatment-Unnamed_2
Genes (60): MYO6, MAGI3, BSPRY, TOX, TNS3, PKIA, CHIC2, KRT25, SYNE2, MRPL48, PDE8A, DDX41, PYCR1, ATF6B, CD160, SLC10A6, FZD1, PLXNA4, CERCAM, ZNF536, GZMK, ARSI, GPR15, CAB39L, KLRG1, MTHFR, AGPAT4, PCDH18, TENT4B, SGPP1, PLEKHA5, COPG2, ABCD2, ELAVL3, POFUT3, RAB19, PRUNE2, TRMT1, VARS2, KLHL3, LRWD1, MEIS2, DDX39B, TRPS1, PTPN13, CCRL2, TFCP2, WHRN, NANP, SLC13A2, CD80, SEPSECS, RCAN2, NRG2, MPV17, SHANK2, NUP85, SLC16A12, ALDOC, COL2A1

Column: ACEL-23-e14127-s010.xlsx-Sheet1-Table_S11_Expression_of_canine_MSC_surface_marker_genes
Genes (13): CD14, MCAM, NT5E, NGFR, THY1, CD19, ANPEP, CD86, ICAM1, CD33, CD44, CD34, PTPRC

Column: ACEL-23-e14127-s010.xlsx-Sheet1-Unnamed_1
Genes (17): PDGFRA, CD19, CD44, CD86, CD33, ANPEP, ENG, ITGAM, PTPRC, CD79A, PDGFRB, NT5E, MCAM, ITGAL, NGFR, CD34, ICAM1
